Source: Rummagene, which extracts columns of genes from supplementary tables. Genes are given as human symbols even where the study used another organism, and not in the table's order.

Genes (14): POLE, KRAS, FOXO3, ATM, ARID1A, ARHGAP26, POLK, CD36, ESR1, JAK3, ERBB4, PARP1, NTRK3, NRAS
Column: 1471-2105-15-S11-S9.nxml--Unnamed_0
Caption: 2 illustrates the variant dynamics and clonal evolution across the three samples and table **1**  Tabular view of variant dynamics and clonal evolutionGeneSymbolARHGAP26ARID1AATMCD36ERBB4ESR1FOXO3JAK3KRASNRASNTRK3PARP1PMS2P3POLEPOLK

Paper: PMC4251058
